Paper: PMC7578642
Gene lists read by software from the paper's tables and supplementary files (Rummagene). Names were converted to human gene symbols, whatever the organism studied; row order is not kept.

Column: 41597_2020_703_MOESM2_ESM.xlsx-zika_tableS2_pm1pvs1Check-Unnamed_0
Caption: pathogenic” according to the American College of Medicine Genetics and Genomics (ACMG) standards and guidelines**1**  Supplementary Table 2
Genes (152): ABCA4, ABCA7, ABCB4, ABCC6, ACADS, AGXT, ALAD, ALMS1, ALPK3, AMPD1, APOA4, APOE, AR, ATP6V0A4, BBS2, BLK, BRCA1, BSND, CA2, CC2D2A, CCDC40, CD36, CD4, CDH1, CDK5RAP2, CFH, CFTR, CLCN2, CLEC7A, CNGA1, COL4A3, CPN1, CX3CR1, CYP27A1, DBT, DES, DNAH9, DNMT3B, DSG2, ECHS1, EIF2B4, ELAC2, EPCAM, ERMAP, EXT2, FAH, FLG, FMO3, FUT2, FUT8, G6PD, GAA, GALNS, GALT, GCGR, GDF6, GDNF, GGCX, GHR, GHRL, GJB2, GLUD2, HBB, HBD, HEXB, HFE, HMBS, HNF1A, HPD, HSD17B4, IDS, IDUA, IL4R, IMPG1, IQCB1, KEL, KLHL10, KLKB1, KRT83, LAMA2, LPL, LRBA, LRP5, MBL2, MC1R, MC4R, MECP2, MED25, MEFV, MIPEP, MLH1, MSTN, MUTYH, MYBPC3, MYOC, MYPN, NOS3, NPPA, NQO1, NTHL1, OGG1, OPTN, OTC, PADI3, PEX6, PFKM, POMGNT1, POMT1, PRF1, PRICKLE1, PRLR, PRNP, PRODH, PROKR2, PROS1, PTPRJ, RHAG, RNASEH2B, RP1, RYR1, SCN5A, SCN9A, SCNN1A, SCNN1G, SCYL1, SERPINA1, SERPINA7, SETD5, SFTPC, SHPK, SLC26A1, SLC39A5, SLC3A1, SLC4A1, SLC6A20, SLC6A5, SLITRK1, SPTA1, STAT1, TG, TIMM50, TK2, TLR5, TNFRSF13B, TRPV4, TYR, UCP3, VWF, WNT10A, WWOX, XPC, YARS2
